Paper: PMC9759767
Source: Rummagene, which extracts columns of genes from supplementary tables. Genes are given as human symbols even where the study used another organism, and not in the table's order.

Column: CAC2-42-1412-s001.docx-0-Gene_symbol
Caption: with acquired doxorubicin resistance and their parental cell line MDA‐MB‐231 were compared (Supplementary Figure **S1A**)  Supporting Information  Click here for additional data file
Genes (14): CTSV, CXCL3, HYOU1, LAMP3, PARM1, PDE4D, POU2F2, PTGS2, RFLNB, SDF2L1, SEL1L3, SLC33A1, SLC7A11, TFRC
